Paper: PMC12364778
Source: Rummagene, which extracts columns of genes from supplementary tables. Genes are given as human symbols even where the study used another organism, and not in the table's order.

Column: 12672_2025_Article_3321.nxml-Table_1-Oncogenic_Driver
Genes (6): EGFR ALK ROS1 RET ERBB2 MET
